Paper: PMC11624983
Source: Rummagene, which extracts columns of genes from supplementary tables. Genes are given as human symbols even where the study used another organism, and not in the table's order.

Column: v1.xml-Table_3-Unnamed_0
Genes (5): ALOX12 ALOX15 ALOX15B ALOX5 ALOX5AP
